Paper: PMC12092658
Gene lists read by software from the paper's tables and supplementary files (Rummagene). Names were converted to human gene symbols, whatever the organism studied; row order is not kept.

Column: 41467_2025_58322_MOESM1_ESM.pdf-16-Unnamed_0
Genes (5): FOXA2, STAT3, TF, RFX3, NF1
